Gene lists read by software from the paper's tables and supplementary files (Rummagene). Names were converted to human gene symbols, whatever the organism studied; row order is not kept.

Genes (10): LY6L, GAPDH, MMP9, SAA1, MAPK4, SYT11, OSBPL6, FGF2, TRIM46, NMNAT2
Column: MOL2-18-2001-s002.docx-0-Primers

Paper: PMC11306514
